Paper: PMC12668781
Gene lists read by software from the paper's tables and supplementary files (Rummagene). Names were converted to human gene symbols, whatever the organism studied; row order is not kept.

Column: IJMM-57-1-05699-Supplementary_Data3.xlsx-Sheet1-Table_SIII_STRING_interactions
Genes (198): ACTN2, ANKRD34A, ANO3, AP4E1, APBB2, AQP4, ARPC1A, ARPP21, ARX, ATAD2B, ATM, ATOX1, ATP7A, BAK1, BET1, BMPR1A, BNC2, BOLA1, BTF3L4, C11orf58, C1QL3, CAMSAP2, CCNA2, CCNI, CCNT1, CD84, CDC45, CEACAM1, CEP43, CETN3, CHD6, CHRD, CHRNB2, CIAO2B, CLCF1, CLNK, CNR1, COL4A5, COL8A1, CR2, CRB1, CREB1, CRMP1, CTNNB1, CTTNBP2NL, CXCL13, CYP2C8, CYP7B1, CYREN, CYSLTR2, CZIB, DCTN1, DHX40, DIS3, DISC1, DNAJC24, DNAL1, DNM3, DOCK3, DPP10, DPPA3, DUSP11, EGR2, EIF4A3, EIF4G1, ELN, EMB, ENPP5, EPHA3, ERG, ESYT3, EXOC2, F9, FAF1, FAM107B, FBXL20, FCRL1, FLRT2, FMO2, FOXI2, FOXK2, GABBR2, GJA3, GLOD4, GNG13, GPATCH2, GPX3, GSK3B, H3-3B, HDAC9, HECW2, HELLS, HNMT, HNRNPAB, HOMER1, HOXB9, HS2ST1, HS3ST3A1, HTATIP2, HTR5A, IFNAR1, IGF1R, IGFBP4, ISX, ITGA8, ITGA9, ITGAV, JMY, JPH1, JPH3, JTB, KALRN, KCNC3, KCNS1, KDM4C, KL, KLK3, KPNA4, LARP1, LCOR, LDB1, LILRA2, LINGO1, LRMDA, LTBP2, MAP2K6, MED6, MESP1, MGA, MON1B, MRM1, MRPL55, MYO9A, NAA16, NAA38, NAPG, NCAM1, NCKAP1, NCOR1, NECAP1, NEDD4L, NRG1, NTRK2, OLFM3, OPTN, PANK2, PCDH17, PEBP1, PEG10, PHIP, PIGR, PIK3C2A, POLR1A, POLR3D, POPDC1, POPDC2, POU2F1, PPARA, PPP2R2A, PRR20D, PSMA5, PTGIS, PTN, RAB2A, RABGAP1, RBM28, REL, RMP24, RNASE2, RNF115, RNF14, RNF24, ROBO1, RPS29, RUMY1, RUMY2, RUNX2, SELENOK, SETD7, SLAIN2, SLC16A10, SLC1A6, SLC22A11, SLC36A4, SLCO1A2, SMAD6, SNAP25, SRD5A3, SRF, TAOK1, TEAD1, TMEM106B, UBA52, UBD, UBE2L3, ZC3H12B, ZNF561, ZNG1F

Column: IJMM-57-1-05699-Supplementary_Data3.xlsx-Sheet1-Unnamed_1
Genes (223): AQP4, ARPP21, ATMIN, ATP7A, BIVM, CCDC178, CCNA2, CCNI, CCNT1, CDC45, CHRD, CIAO2B, CLTRN, COL4A5, COL8A1, CREB1, CRMP1, CRTC2, CTNNB1, CXCL13, CXCR5, DHX40, DISC1, DNAL1, DOCK3, DYNAP, EGR2, EIF4A3, EIF4G1, ELN, EXOC2, FAF1, FOXP1, FSTL4, GABBR2, GCSAM, GJA3, GJC1, GNG13, GPR158, GPR25, GPX3, GSK3B, H3-3B, HDAC9, HELLS, HNRNPAB, HOMER1, HOMER2, HOXB9, HS3ST3A1, HTATIP2, HTR5A, ICMT, IDS, IGF1R, IGFBP4, IGFBP6, ITGA8, ITGA9, ITGAV, JMY, JPH1, JPH3, KALRN, KCNC3, KCNS1, KDM4C, KIF20B, KL, KLK3, KPNA4, LARP1, LDB1, LIN28B, LTBP2, LUZP4, LYRM4, MAP2K6, MBNL2, MCM9, MESP1, MFRP, MRM3, MRPL55, MRPS23, NAA16, NAA38, NAPG, NCAM1, NCKAP1, NCOR1, NECAP1, NEDD4L, NIT2, NRG1, NTRK2, OLFM3, OPTN, OR7D2, OSTF1, PAFAH1B1, PANK2, PARP3, PDGFD, PEBP1, PHIP, PHKA1, PIGR, PIK3C2A, POLR1A, POLR3D, POU2F1, PPARA, PPP2R2A, PRDM16, PRR20D, PRR20E, PSMA5, PTN, PYROXD1, RAB11FIP2, RAB23, RAB2A, RABGAP1, RALGAPB, RALGPS1, RAMP2, RBM28, RBM33, RCAN2, REL, RGP1, RHBDD1, RNASE2, RNASE3, RNF115, RNF14, RNF24, ROBO1, ROCK2, RPS29, RUMY2, RUMY3, RUMY4, RUNX2, SCARB1, SELENOK, SEMA3D, SETD7, SFRP1, SH3BGRL2, SH3D19, SH3GLB1, SH3TC2, SIKE1, SIX3, SLAIN2, SLC16A10, SLC1A6, SLC22A11, SLC2A9, SLC36A4, SLC38A4, SLC44A5, SLC8A1, SLCO1A2, SLCO1B3, SMAD6, SMAD9, SMG7, SNAP25, SNRNP70, SNX14, SOCS3, SOS1, SOX6, SPAG16, SPX, SREK1, SRF, SRGAP2, ST6GAL2, STC2, STS, SYNGR3, TAF9, TAOK1, TAOK3, TBC1D4, TCF3, TEAD1, TET1, TLL2, TMEM106B, TMEM35A, TNMD, TNN, TNRC6B, UACA, UBA52, UBD, UBE2D4, UBE2L3, UBQLN2, UGT2A3, VGLL3, VPS8, WDFY3, WIPF2, XIAP, XKR4, XPOT, ZC3H12B, ZC3H15, ZFYVE21, ZNF322, ZNF436, ZNF550, ZNF562, ZNF738, ZXDB, ZZZ3
